Paper: PMC11423749
Gene lists read by software from the paper's tables and supplementary files (Rummagene). Names were converted to human gene symbols, whatever the organism studied; row order is not kept.

Column: bmjoq-13-3.nxml-Table_1-Criteria
Genes (8): C12orf57, C2, C3, C4A, C5, C6, C7, C9
